Gene lists read by software from the paper's tables and supplementary files (Rummagene). Names were converted to human gene symbols, whatever the organism studied; row order is not kept.

Genes (22): A2ML1, ACLY, AHCY, ALMS1, COPZ1, CSN2, EIF3A, H2BC9, H3-4, H3C1, HAL, HSPA1A, IVL, MPO, PDIA3, PLEC, POF1B, SCGB2A1, SCIN, SERPINB4, TUBA1C, UQCRQ
Column: nihms-2004198.nxml-Table_2-Gene_Symbol_human

Genes (21): A2ML1, ACLY, AHCY, ALMS1, COPZ1, CSN2, EIF3A, H2BC9, H3-4, H3C1, HAL, IVL, MPO, PDIA3, PLEC, POF1B, SCGB2A1, SCIN, SERPINB4, TUBA1C, UQCRQ
Column: nihms-2004198.nxml-Table_3-Gene_Symbol_human

Paper: PMC11556458
